Paper: PMC4495043
Source: Rummagene, which extracts columns of genes from supplementary tables. Genes are given as human symbols even where the study used another organism, and not in the table's order.

Column: pone.0130561.s006.xls-upstream_regulators-S4_Table
Caption: vs 7A3 cells and highly enriched in IPA biological categories related to cytoskeletal-based functions (**S4 Table**)  Upstream regulators.(XLS)  Click here for additional data file
Genes (14): BRCA1, CREM, YAP1, STAT3, SMARCB1, ELK1, JUNB, MITF, YBX1, EZH2, SMARCA4, CREBBP, PBX2, TP53

Column: pone.0130561.s005.xls-Microarray-Gene_Symbol
Caption: that selected by the microarray, a strong concordance in the functional categories exists (see **S3 Table**)  Complete list of the genes alternative expressed.(XLS)  Click here for additional data file
Genes (1980): CREBL2, ZFC3H1, POLR1A, DMPK, RASSF8, GRPEL1, SNX12, SLC66A2, ALPK1, POP1, NUDT15, DCXR, PIGW, ELOVL6, WNT5B, RGCC, BPNT2, SYCP2, IDI1, COL1A2, ZFX, FBXO2, PBXIP1, SUPT5H, RHOQ, HDAC6, LGALS2, FDXR, TESK2, UTP14A, SLC30A7, ANKRD34A, CARD8, MMP11, NEK1, ALG1, DVL3, SLC31A1, CREM, RIC8A, TNFRSF10A, TOM1L1, CSKMT, NUDT19, PDCD2L, KITLG, BCL11A, MRGPRF, NEURL1B, NRG1, PALLD, CDHR3, HLA-DMB, TRABD2A, EFHB, NUP93, PRICKLE1, UGGT1, HLA-C, PTPN4, DKC1, NEK6, PMAIP1, REEP3, NOAZFP, CCDC134, PINX1, FDXACB1, PIF1, TEAD1, STAT6, CAPN15, TMEM106C, XRCC2, BPTF, RDH10, RFX3, TMEM94, ANXA2R, LDHD, AGBL5, PAK1IP1, STIM1, STEAP3, GINS1, ZFAND2A, SUFU, GOLM2, KIF20B, CYP26A1, AMOTL2, GNAQ, SNX25, TAF4B, NETO2, SERPINI1, HSD17B6, ARL5B, RAB26, GMDS, F11R, CYTH3, HACD4, DPT, TMEM108, KANK1, BROX, MAPK8, MAGT1, DDX21, MYCBPAP, ACYP1, VPS50, MTHFR, JAM2, APBB1IP, ASPHD2, PPP2R2B, ABCB6, FNDC3B, TRPC1, DOCK3, L3MBTL1, VEGFB, NCLN, SERPINH1, ATRX, SEPTIN4, GNB4, C8orf33, EIF2AK3, BAG6, ZNF239, ARHGEF28, NDST1, HLA-B, NOP14, CXXC5, DPYSL3, SLC9A7, RBM48, DOLPP1, HERC4, ZNF365, GOLGA8S, DCBLD2, NABP1, TRIM58, VPS29, GCH1, CANX, RSAD2, RMI2, VDAC1, BAMBI, RBMS3, CCDC71, CCBE1, SLC38A10, CDC42EP4, MC1R, PDCD1LG2, NUCB2, ZNF226, FKBP3, ARIH2, MARCHF2, NUCLEOLIN, PITPNC1, ABHD17C, EPB41L4B, RNFT1, ZNF273, TMEM237, MYOF, BLOC1S6, ADAMTS1, CASP1, DVL2, GADD45A, AGBL2, PARD6B, CMPK1, GNL3L, ETS2, NXN, LMBRD2, SAXO6, TMX3, CCND1, H2AX, ARAP2, GJA1, WARS2, TYW1, COX6B2, S100A2, FAM117A, FOSL2, PCDH18, DEAF1, RRS1, SEC16B, PGM3, ENO2, PCTP, DCAF7, ADAM22, TRIM36, PTPRG, ZNF770, TEP1, FADD, IL6, AHCYL2, VAT1, SCARB2, BOP1, ZNF165, ZNF548, SAFB2, MB21D2, PHLDB2, CLASP2, MTHFD1L, HSPA12A, SKA1, TIMM44, SMC1A, RAD51D, FXYD5, ANAPC1, GRB2, STING1, PTTG2, ZMYM2, SPATA20, GUCY1A2, MTMR1, CTC1, EZR, PCDH9, MRPL3, CDC37, GNG4, SV2A, RASGRP2, SAMD14, BBS1, DRC4, ZNF620, NDFIP2, FAM241A, TTC33, FBXL19, PGGHG, SUPT16H, KIFC3, TCAF1, ZFYVE28, CPA4, RBM24, LYL1, SDC2, EFNB2, SUN1, KCTD12, MAGED1, CELSR1, PHIP, GAL, PEX10, BANP, SLC25A40, ASPM, UBE2G2, PPM1N, CBLB, MTG2, PTPN11, EXOG, RFLNB, RUNX1, AAMDC, RUVBL1, HHAT, UAP1, ATP6V1G2, SYNCRIP, DNAJB2, ZBTB10, F2RL1, CCNG2, EGR3, ACTR6, TRIM6, IFI44L, HEATR3, SWT1, TRIP11, MAP3K5, VEZF1, PRKCA, JUNB, RND2, FOXF1, SLC2A12, UHMK1, ERN1, CHST15, DUS3L, AGAP2, TRIP13, ENOX1, ZBTB41, RASA4, SPTLC3, SOCS5, DBP, ENTREP3, PES1, HNRNPH1, STIMATE, STK36, MAP3K3, SLC20A1, CYFIP2, SLC8A2, ADSS1, SLC39A3, EPHA7, AMOT, ARHGAP29, KANK4, STK24, DDX3Y, RNF10, CRLF3, EXTL1, IBTK, SAPCD1, KCNIP1, INF2, SH3PXD2A, KPNA6, TPM1, PRKD1, ERRFI1, DHX40, INTS11, ELFN2, ZNF185, MXRA7, SECTM1, H2BC26, RGS9, CAPN2, ATP8B3, UBE3C, CRIM1, SLC44A2, QPRT, TSPAN1, USP15, STOML1, UBXN2A, PSG6, SFI1, CLGN, COX11, EPB41L1, COL6A1, CBLN2, ATP5PD, RNF152, BBS2, NOL9, CEBPB, SELENON, ZNF292, DCAF6, TRIM2, WDR74, SCD, HBP1, SHOX2, CAV2, PIGV, ABHD2, HPCA, MYB, DENND5B, TMEM107, SDE2, ZNF644, NACAD, LOC728392, HECA, EBNA1BP2, CTDSP2, EXOSC6, PEG10, KIRREL2, GPRC5A, PAMR1, PLEKHB1, ELOVL5, TLE1, CLIP1, REEP5, ZNF687, RPS6KA6, HOPX, IGFBPL1, CCDC74B, AOPEP, SLC30A6, HACD2, TMT1B, TOB1, PODXL, APLN, CUEDC1, WT1, CNRIP1, ADAMTSL1, GGA3, MAN1B1, RNF215, ABHD14B, PGAP1, PDLIM7, CMKLR2, ZNF768, EFHC1, TNIP2, FZD1, AHNAK, KLHL15, ECHDC3, KHDRBS3, DDX3X, CCNB3, TOR3A, VAT1L, TLCD3B, RAD51C, CLDN1, TNRC18, TTLL7, CSGALNACT2, TNFRSF10D, KIAA0319, YKT6, HS2ST1, PTP4A1, YWHAG, TMT1A, GGA2, DNMT3A, NEFL, EDARADD, CFLAR, AZI2, PPP4R2, ZBTB46, OSR2, HCN3, OAS1, POLR3E, IFI44, RNASEL, ZNF655, ERGIC1, ACSF2, RABL2A, SLC43A2, TMEM169, SLC38A2, CD59, TPCN2, PDLIM5, C19orf33, RAB11A, XYLB, TSPYL1, BMAL2, BBS9, TET1, CAV3, ASGR1, C2orf81, ZFYVE16, SEMA3D, CAPS2, TBC1D4, IL15, PAPOLA, NAXD, ENPP2, CRK, SEC14L1, RASEF, IFI16, RRN3, TINCR, RDH13, COTL1, RNASE4, TSPAN9, RBM3, SAMD3, ACTA2, ERF, XYLT2, PRR15, PJA2, TNS3, SOS2, TPM4, ZNF407, PRKCE, PAIP2B, CEP44, LYAR, RGMB, DPF3, PPARA, FSTL5, VCF1, APPBP2, TTC21A, SHB, GTF2H3, ADAMTS12, ETS1, UNK, CGGBP1, TMTC1, GOLM1, SCAND3, CPEB3, MBD1, CTSZ, RIOX2, PLAAT4, ACTR2, IL1RAP, ANKRD33B, IDE, TSPAN13, IRX5, PCMTD2, ANO8, PHTF1, HMGCS1, LRBA, ZNF480, SCLY, CLTC, ERCC2, NTF4, AFMID, ELMOD2, SMOX, GPR137B, FAM43B, BAX, NTN5, CLASRP, ABCD1, MACF1, FLRT3, CYP27B1, EFHD2, ANKRD45, OSMR, FLAD1, UBXN7, LARS1, PVR, RNF175, SMIM12, SPIN1, PIR, TFAP2C, WLS, SYNM, INTS2, SERPINB1, LUC7L3, P4HB, PRKAB2, HES1, DKK1, CAPRIN1, KRT80, TUFT1, NHLRC3, PDE12, BRD8, KANK3, ACOX1, IFT140, UBL4A, COL12A1, KIT, CCNL1, NUS1, RBM43, JUP, CDKN1A, OBSL1, PDSS1, RAB3B, PLEKHF1, SLC25A35, FDFT1, SLC52A1, LTO1, ADAMTS13, LAMC2, ACTR3B, TP53INP1, ING5, RETREG1, STX16, RGS2, PRSS16, NT5E, COCH, KLHL18, TBCCD1, POLR1C, CCDC80, PIANP, PGPEP1, DDX60L, ZNF219, NINL, QTRT1, RBMX, TSHZ1, GSTCD, BNIP3L, ZC3HAV1, SLC35F3, OXTR, STK17B, SLC5A6, ANG, PODNL1, ILKAP, F3, CFAP91, SLF2, GPRASP1, MYO10, EFHD1, PRSS23, SLC25A37, ITFG2, TRIM37, SFRP1, MARS2, CAMK2D, GCHFR, RECQL5, HMGCR, ACTG2, SH2D5, SLFNL1, ALDH1L2, MICAL1, LPIN1, WASF3, HGF, DST, NEDD4L, SRRM3, CTDSPL, DMXL1, EMP1, IGFBP2, EPHA2, APOLD1, RDM1, FAM167A, SPDYE3, IFT74, IL6ST, ZNF37A, LANCL1, PRKCSH, RNF168, BCLAF1, ANP32E, SGTB, EPAS1, CREBRF, CENPC, CAVIN1, RTTN, NF2, NEUROG3, PHTF2, REEP2, DOCK4, DCTPP1, BRI3BP, EIF2S3, POSTN, CFL2, FHL1, ADGRB2, TMEM109, MAGI2, CSRP1, LRRC58, GLG1, ASPH, PDAP1, MBOAT2, ST3GAL4, RPL38, PHLDA2, MMP15, ZNF800, LRRN3, RPL7L1, PIK3CD, PRKAR2A, PM20D2, HIPK3, ANP32D, PINK1, APOL6, RRM2, INSL3, MBP, RAB12, DEMA1, HOXB9, DLG4, NID2, KRT83, HM13, EIF6, PRPH, GBP1, STK4, LIMD2, ANXA9, ENC1, PLCB4, FLNB, RAB3A, RPS3, STT3B, LBX1, PHACTR2, SCRN2, TCEAL9, LRRCC1, HYCC1, KIF3C, NAP1L2, UGCG, TRIM59, RAP2B, STON1, BLOC1S1, LARP4, CREB3L3, ZFP36L2, KCNMB4, ODAD3, NFIB, NMU, HSBP1L1, CABLES1, RPRML, NEK7, UTP23, HTATIP2, ARHGEF39, DIAPH3, ZMYND11, SYNE2, HFE, SPATA6, NADSYN1, SURF6, RBPMS, TMEM38B, LEF1, PPIG, WDR19, CCM2L, PLAUR, GLRX, TAPBPL, RAB29, RFT1, TSSC4, STAT4, MTMR11, CBX4, RAN, BCAR1, MOB1B, KLHL3, CEP85L, HSD17B11, EMC1, COL4A6, CDH18, GAA, FADS1, NDP, ARID1B, SLC39A14, AVIL, PPP1R1C, SNCA, BMPER, BZW1, LRP4, TNFRSF21, PTX3, KLF9, GNG2, SLC71A2, NPEPPS, PPL, OTULINL, GPATCH4, GBP3, CRLF1, ACBD3, SHFL, PMS2, PNRC1, RDH5, LPAR1, SLC41A2, TLE2, PRAG1, PTGR3, MOV10, SLITRK6, PLCD4, PPM1A, ARNT, PPAN, C2orf68, AMMECR1, USP6, C17orf58, SLC39A11, SHTN1, TXNL4A, LRRC57, IFT81, MBNL1, TM7SF2, GRAMD1C, LHFPL6, ZKSCAN3, RAG1, DISC1, HIP1, RRAS2, SYNPO2, RNMT, NARF, SHANK2, TMEM67, PPP1R14B, STK17A, NUP43, ZCCHC24, PPP1R8, PIKFYVE, TRIM52, STEEP1, CASP10, ANKRD18B, CEP152, TAGLN2, PSG8, DLAT, GYG1, BTN3A3, H2AC6, TIPE1, EAF1, IGFBP4, KLHDC9, PCK2, MPP2, MGLL, FGD5, HMCN1, NEBL, SNRPB, PSEN2, NIBAN2, PID1, PEA15, MISO1, INPP5A, EFNA5, RRP1, GLIS3, PLK2, UBE4B, MRTFB, AIRIM, ENGASE, ZNF32, IQCN, FADS2, MT1M, EGR1, PER1, IDH1, JAZF1, MN1, BCL7B, ZC3H6, TAPBP, AFAP1L2, KCNB1, OAS3, GPRC5B, MDFIC, SOX3, RCL1, TMEM40, PARN, MRTO4, MYO1B, BUD23, NFKBIB, TANC2, BTBD3, PIP5K1A, ADRB2, MBTD1, KRT18, BCL2L13, FUS, CCDC71L, ARID4A, ANKRD12, SLC16A3, TMEM200A, CD151, C5, UNC13D, ABHD11, BNC2, IFT80, AK5, KARS1, EMP2, CPT1A, TSR1, ERCC4, NUTF2, RAVER2, UBE2Z, INSIG1, BAZ2B, ZNF551, ATAD2, ATP11B, KCNMA1, PCDH7, MXRA5, VAV3, PHLDA1, MLPH, IKBIP, SNX16, PSG9, AK4, DAPK3, AHCTF1, SUOX, MYO1E, ZDHHC2, ENAH, EXTL2, PLPP3, ASCC3, BAIAP2, ABAT, AP1S2, LOX, RAB43, TEAD4, TMEM41A, ZNG1E, VKORC1L1, CLIC4, SEMA3C, CYBC1, IL1R1, OTULIN, SEPTIN6, CTRB2, DDIT4, MAPT, TP53INP2, RAD21, C1orf226, PITPNB, SORT1, NCAM2, SPATA13, NR4A2, UBAC2, DPY19L3, THEM4, NECAB3, CACNB3, BHLHE40, FOSB, UFM1, GSE1, RTP4, HOOK3, CYB561, HCN1, DDAH1, MANSC1, SGO2, YAP1, ASPNAT, TET2, ANP32A, NLGN2, NANOS1, SAFB, DNAJC11, OCEL1, SHD, U2AF2, CPVL, CBFB, ANK2, SET, RBM4, KCTD9, SLC44A1, FGGY, SREBF1, WDR1, COL3A1, WNT5A, PUS1, ABCC4, CTSC, MT-ND6, FRMD6, CALHM5, ATG16L2, HK2, GPR39, COA7, CCDC88B, ATG9A, NOP2, STXBP4, LRP10, LAYN, FOS, AGPAT1, APOE, AIF1L, SRFBP1, PML, GDA, TMEM192, SMS, LBH, SPAG9, FZR1, TENT5B, RBM12, POFUT2, TESMIN, SDC4, CYB5A, EEF1D, ACSL3, XPR1, SLC24A1, ASZ1, PPIF, EMD, GLI1, SLC19A1, NIPAL3, TUBD1, NOP16, TGFBR2, ZNRF3, KLHL42, SMG1, HPCAL1, FBXW11, MGST1, CCDC69, ERBB3, KLF7, LAMP1, MAP6D1, GUCD1, WASF1, YPEL1, DRC12, GAPVD1, LSM11, ALDH5A1, ACOT13, SMIM30, SQOR, DNM1, ARHGEF25, RMND5A, WWTR1, MITF, GAS6, ERBB2, MIDEAS, KIF18B, TRNP1, YBX3, PIERCE2, ORAI3, NTN4, GNS, PRICKLE2, PFKFB3, TRIM69, SPC24, NCEH1, NRBP2, NUDT4, GADD45B, CGAS, SRM, CEMIP2, LY6K, PNISR, USO1, ATP5IF1, CACNA2D2, RRM2B, MAN1A1, HRH1, PDE4DIP, AP4E1, CLDN10, NPAS1, RAB42, BEX2, CCDC88A, HNRNPC, SMIM14, PLEKHA2, LRATD1, NTNG2, BIRC5, ETV1, PCDH10, CCPG1, INTS3, RTN4R, CBFA2T3, DPY19L2, PDE4A, NID1, DFFA, SSR3, CPTP, CEP250, UQCC1, RFTN1, EIF4H, NGF, ATP9A, SKA2, MEIOB, RIN2, SP110, APOBEC3B, TRIQK, CDH9, ADAM12, RB1, FAM171B, AEN, ARL6IP5, ZNF83, CTNNA2, MYH9, EEIG2, CEP20, LRRC47, WBP2, DCP2, CAVIN2, KLHDC4, APOBEC3F, BMF, NAB1, HSPA8, SETD5, MAP3K8, MYO18A, DHX58, PRPS1, PGAM5, NOB1, SERPINE2, CDK6, AMD1, ETNK1, UFL1, PLEKHB2, UTP20, IL20RB, GOLGB1, TSPYL2, CNKSR3, OR2W3, CDK9, CPT1C, FGF1, CALD1, HSPD1, ZNF652, SERPINB2, KCTD15, RIMS3, VPS36, RBM38, TTC3, SULT2B1, EDC3, CCDC9B, SGK1, MGST2, NOL12, FHL2, NOCT, G2E3, NCOA2, SEC31B, RTN4RL1, PNMA2, MOCS3, SCD5, RPP40, PDK2, FCF1, PDLIM2, AHI1, INAVA, ENO1, COL13A1, PHC2, C1RL, WDR46, PAPSS2, MINDY1, ARHGEF40, USP3, ELAVL2, TMEM144, AGL, SMARCD3, EPSTI1, ARHGAP26, TTF2, CD274, RGS4, NR4A3, KIAA1217, DCAF11, ASIC1, ABRACL, CSRP2, ICAM5, H1-2, FN1, SLC38A4, OASL, EDN1, LYPD1, CCDC85A, PCYOX1, COQ10A, PSME3, CD2BP2, ALCAM, AS3MT, ST6GALNAC2, DUSP16, STK32B, NOC2L, PAWR, LSS, EREG, MBNL2, BYSL, GTF2I, PSTPIP2, TTL, FNDC11, TMOD3, NIP7, MSX2, TOLLIP, C2CD5, GFRA4, BNC1, CENPV, PNO1, ACSL1, EGFR, CDC25A, PPFIA4, TMEM43, SH3RF3, RAB6B, FGFR3, CNTRL, H2BC5, PAN2, SRSF6, PHF6, XPO7, EDEM1, CHP1, AP1G2, MAPRE2, FOXD1, DLGAP5, MCOLN1, ARMH1, RABGAP1L, KHDC4, BCKDHB, SLFN11, FAR1, SLC25A13, ULBP3, HSP90AB1, ASAP3, CRKL, H1-10, CDH12, ZYX, ALKBH2, RFX5, PDGFRB, REXO4, NECAP1, FKBP10, SHPRH, ITPRID2, CYBRD1, TGFB1I1, NME6, ZNF669, MTDH, C21orf58, S1PR3, PTTG1IP, ZBTB44, CLCN3, RNF157, CCDC191, OBSCN, SLC2A4RG, TMEM158, DPYD, DENND1B, TMEM8B, ZNF467, DUSP7, TRPS1, MYO5C, RRP7A, SMARCA1, NIPSNAP1, LTBP4, PSD4, DHRS3, DPP4, CD24, MPZL3, CATSPER2, SLC16A5, MOB1A, SKIDA1, ADAM9, GAL3ST1, COBLL1, PLCXD1, BDNF, KLHL4, POGZ, LMO4, RAB3D, CDV3, SERHL2, RAI14, FBXO32, LYRM7, SCFD2, STMN3, METTL9, SYT3, HLTF, FBXO34, EXOSC2, GABPB2, ROBO2, PUS7, OPA3, DSE, IGFBP7, DDX56, CLDN11, CHD9, MSRA, RALGPS1, TGFB3, NOL4L, PRMT5, LPP, BST2, DUSP6, TRMT2B, PXK, H2AJ, SP3, EIF5, AAMP, CHST11, CATSPERT, PROS1, CAPSL, ANTXR1, CEP112, HNRNPA0, ZNF485, NAGPA, NRG2, RADIL, HNRNPA3, ABCC6, AMT, ZC3H11A, TBC1D2, FOSL1, PDCD4, ZNF426, MAGOHB, PTGES2, TLE6, B3GNT5, GLUL, GSTA4, CTDP1, CDCP1, TNC, HOXD8, ABCC3, COL5A2, HYAL1, TZMP1, ACTR5, SKI, PHF10, RALB, DHCR24, FAM117B, BCAT1, PRKAR1A, CLMP, FKBP9, BST1, CDH13, ELMOD1, KRTAP1-5, RALGPS2, H2AZ2, RC3H1, DOC2A, FBXL7, TGFBR3, TIMP3, CDC42SE2, LIN54, HTRA1, NR1D2, SUMO2, MECOM, STRADA, SDCBP2, LIX1L, MFSD11, YPEL2, RIBC1, NRP1, WDR73, PBX2, C2CD2, MDK, OLFML2A, RRP15, PLPPR4, TK1, NLE1, KCTD19, ZMAT1, NYNRIN, UBE2J2, KPNA2, CACNA1G, PLSCR4, IL22RA1, ROBO1, GBX2, PXDC1, MICAL2, TRIM45, LRRC17, IFFO2, PPM1D, SLC9B2, POPDC3, STC2, CEP95, HUWE1, ATCAY, AKAP5, INTS6L, FBXO15, SIN3B, FSTL1, ADD3, NNMT, PLPP7, EPOR, ACOX2, ABR, CEP295, COL1A1, UTP11, URB1, MAST1, DAND5, ADHFE1, RAB30, PLAC1, UBE2O, TBCD, RBP1, GLCCI1, DHRS2, DAP, DDX39B, NFE2L1, IER5, EVA1A, TMEM106B, CEP192, USP32, MPP1, SF3B1, PAQR5, CTPS1, PRR11, ATOSA, C4orf33, CTU1, G3BP2, CLUH, MAN1C1, MGAT5B, SPOPL, RAB9B, SF3B3, TMEM135, UBQLN1, BTN3A2, DRC10, PNKD, MMP16, NSF, PEAK1, WBP1, CNN2, ZNF618, DHX33, GNPNAT1, CDH6, PREPL, TIMM13, FASN, WFS1, VCL, FAM81A, VPS13A, BAG1, CIT, FST, MRPL49, ARHGEF5, THBS1, SREBF2, ERLIN1, PHF21A, ZNF121, NUPR1, SDHC, ZNF93, RBL2, LKAAEAR1, ABLIM1, CARD6, SYNE1, PIK3IP1, LAMA4, SPOCD1, TACC1, NR2F1, NDRG4, DLST, WDR4, BCAR3, CAV1, ERLIN2, TMEM44, NOL10, BEX1, RND3, SZRD1, CTHRC1, ARMCX3, ABCA5, BTN3A1, DAB2, CCL2, CFAP119, ENTR1, GDPD1, ZMYND19, PRRT2, CD36, TMSB15A, PTPRJ, TTC39C, CFAP206, COL6A3, KREMEN2, MYBL1, NHERF1, CCDC146, AKAP9, AMZ2, AKT3, B3GALT4, NR4A1, GALNT12, VSIG10L, IFI27, DNAJC14, SERTAD4, RIOK1, ZDHHC21, HLA-E, ASB1, MIER1, NDRG1, CCNG1, IGFBP3, GRWD1, MCL1, TMED4, RBBP9, CXCL1, ZNF469, USP22, PRPF19, SLC6A16, PROSER2, CNEP1R1, SAMD11, PPOX, TSPAN14, MTMR4, ZNF248, ACCS, CEP120, HELB, CCN2, HOXD9, TEX261, DDR1, RNF182, CDO1, GINS4, ATP8B1, AKAP12, RAB21, IFRD2, TTC39A, BDH2, LMTK3, DOHH, AJUBA, STAU2, KMT5C, ZFHX2, POLD4, RPL37, SLC9A6, SFRP2, JAK3, TRNT1, SH3PXD2B, GLIPR1, AXL, TRAP1, SPRY2, ELL3, RASSF2, DPYSL2, FNBP4, METTL2B, CASKIN2, PLPBP, TNFRSF12A, DNAH5, WIPI1, FOXF2, MEGF8, PPME1, KDM2B, MED13L, SNX10, RABEP1, MOAP1, GNA13, CYTH1, NPLOC4, KCNG1, ALDH1B1, POLR1G, CCDC86, WDR43, PANX1, RPS6KB1, DOCK11, SLC8A1, PSMD11, TBC1D8B, MED12L, DDX31, FANCD2, MGAT3, GART, FRMD5, MYT1, OTUD6B, CCDC148, KLHL24, FAM187A, VPS4B, PAQR7, RNF6, STAG2, RRP9, NOP56, SAMD9, ZNF714, CNBP, UNC5C, IL13RA1, ARHGEF26, POLR1E, CORO1C, ITPRIPL2, EXOSC5, MKNK2, SAMD13, TOMM40, ATP1B2, PKP2, NHS, ANKRD13A, SNAI2, IMP4, BPNT1, RP2, IRS2, CRCP, DSEL, ARL4C, ADGRB3, QPCTL, SLC2A10, TTLL11, MLLT11, CHMP4B, DHODH, GPNMB, DFFB, PAPLN, GTF2A1, ASAP1, GDAP1, NFIA, XPO1, ROM1, GTPBP6, CXCL2, CAPN8, MAP2K6, RSU1, PABIR3, ZNF696, HLA-A, PAQR3, ZIC5, BRINP3, PIGK, TAFA2, FAM111A, SLC6A6, FBXW7, PRPS1L1, ZFPM1, KIFC2, TMEM129, SRCIN1, GPR162, CENPF, CA11, CDH11, HENMT1, STARD8, RRP8, MYH15, LSG1, UBALD2, DOCK5, PSIP1, RAB27B, DDHD1, KMO, RAB5B, ADORA2A, EWSR1, RIIAD1, MAP1A, EID3, IFIT1, CDC42EP3, FAM8A1, SRF, FAM107B, ADGRL3, CSGALNACT1, TDRKH, EHD3, TFPI, NEIL2, DSTYK, UHRF1, ATP2A3, DENR, FAM20C, CDH4, EHD1, THAP5, CASP9, ZNF367, ANK3, OXSR1, NFIX, WASHC4, USP10, COL11A1, GLT8D2, NFE2L3, TPMT, FNBP1L, FSCN1, PPP2R2C, MPP4, NFX1, RNF213, ARCN1, BMI1, AFAP1L1, DUSP5, IPO7, POLR2L, PPP3R1, NOLC1, ATP13A3, DNAJC12, ZCCHC4, POFUT1, TMCC3, HELZ, HMGN3, SLC38A12, BCHE, NECTIN3, NOVA1, HNRNPU, RAB38, RPP14, TMBIM1, HOOK2, RPL13, IL7R, SGSM2, AXIN2, ZNF404, MAP2, CLIP3, TMEM263, CELSR2, TMEM231, MSMO1, LYRM9, SLC39A8, APOOL, TRAM2, MORN4, AKIRIN1, PDE4D, LRPAP1, ERCC5, AP1M2, SNRNP70, AR, MT-CO1, EXOC7, RBFA, THRA, DZIP3, RSL1D1, EGF, DDB2, LRP1, BTG2, TRO, OTUD4, NPTX1, RAD23B, DKK3, GJA3, TM4SF1, CD82, TRMT61A, KRT86, ABL2

Column: pone.0130561.s005.xls-RNA-seq-Gene_Symbol
Genes (812): IL7R, FBXO2, CAVIN2, NTF4, STXBP4, FAAH, IRX5, TRIM65, FAM20C, AK4, PARP14, ARHGEF26, IFIT3, BNC1, IFIH1, PROC, SERPINE2, AP1M2, MFSD6, PCDH18, RETREG1, WNT5A, CSNK1D, CYP2E1, TIMP3, PPP2R2B, ARHGDIA, EPHA3, SEMA3B, TPPP3, C3orf52, NDUFAF8, MAP1A, TFPI2, ZBTB10, SRRM3, CDH13, WASF3, ZIC2, ACTA2, HOXC13, SYT5, AHR, SAMD3, N4BP3, SPTLC3, CHN2, COL4A6, IL20RB, EFNB2, RASGRP2, HOXD9, IFIT2, SQOR, AR, CPEB1, MAP2K6, DYSF, RAD21L1, JPH2, PNMA2, CHRM4, ZNF185, CRLF1, NAB1, CBX8, AMIGO1, SDC2, KYNU, SGK1, RAB26, IRF9, BICDL1, GNG4, CREG1, CCDC137, SLC26A11, INA, KCNN2, TNC, FAR2, CDO1, EPB41L4B, SYNE3, ADCY5, BMP4, NPR3, MAML2, SHROOM3, COL18A1, RGS9, NACAD, COL26A1, PIANP, SH3TC1, PPM1J, SERINC2, UNC13D, CALB2, MERTK, MAPK8IP1, HOXD8, PDLIM1, NFIB, PGM5, CARMIL1, PCGF5, SPRY1, DHRS13, TES, SCG2, AIF1L, MATN3, HECW2, GOLGA8A, EXTL1, PARP10, MEGF8, KCNF1, CD83, NNMT, ITPKB, ANAPC11, CYBRD1, ADRB2, ANK2, RIPK4, ANPEP, POSTN, NPBWR1, CDK18, JAZF1, RGL1, PTPRG, PRDM1, PPP2R2C, AXIN2, GJA3, MBP, MAGI2, CABLES1, PADI3, CYP4V2, AFAP1L1, HSD11B2, PTH1R, NEFL, ICOSLG, NEBL, ARAP2, DPP4, PTPRH, SAMD9, GDF15, ZDHHC2, PCDH9, SFMBT2, ABRACL, SPRY2, KCNC4, MT1E, PM20D2, FAM24B, PHLDB2, PIP5K1B, SNTB1, REEP1, PCDHB8, PSD3, DENND3, P4HA3, SAMD14, DSEL, PGS1, CTSK, DUSP16, IL6, SMAD6, CHST15, BAIAP2, MDFIC, CCDC57, OTULINL, PAX2, COL1A1, FIBCD1, CEP112, SLC6A9, WNT2, EPHA6, TFAP2C, ZNF613, TPBG, MRPL38, GSDME, CA12, HMGA1, PTX3, PITX1, PCBP3, CPVL, CCL2, ARL15, RAB42, ZNRF3, COL6A2, SLC7A5, LEF1, MGLL, KCNH3, C5AR1, INSL3, CSGALNACT1, TRIM37, PAMR1, TMTC1, PDZD4, SPTBN4, CTHRC1, CDK3, THRB, FAS, EOMES, TM4SF1, EREG, ARHGAP18, HERC5, POLG2, AFAP1, WNT5B, LYL1, ARHGAP24, KCNG3, IFIT1, MCIDAS, SYNPO2, NID1, PRKD1, SLC16A6, MARCHF3, EPSTI1, RIBC1, TLR3, ATP9B, FTSJ3, MSX2, FMO5, DPYD, SLC7A11, GMPR, COBLL1, JAM2, SEPTIN4, LLGL2, GNG2, SLC20A1, OXLD1, PSORS1C1, NFIX, CYB561, ZNF671, OAS2, RNF144A, CUEDC1, CA11, IGSF3, FAM171B, SERTAD4, CCDC68, F2R, STC1, VGF, BCAR3, H2BC9, MATN2, SH3RF3, WWC1, SLC27A3, SHOX2, LAMA4, JAG1, PTRH2, RAC3, FLNC, NR4A2, PGBD3, ZNF469, RHOV, TRIB2, KIAA1217, ACHE, ROBO1, ABTB1, SLC44A1, KREMEN2, POPDC3, TMCC3, ULBP1, EFHD1, MXRA7, CASKIN2, MTURN, LHX9, TRABD2A, LAMC2, CDR2L, ALPP, NDP, STXBP2, IFI27, COX6B2, TAFA2, FN1, CCN5, ATP9A, PRODH, PAG1, PARD6G, CTF1, PCDH15, PTPRK, KIAA1549, PLSCR1, VANGL2, IRX3, CHD5, DSE, KSR1, SFRP1, IGFBP3, MEIOB, H3C8, TTYH2, RTBDN, MYO6, FAM81A, FBXL17, DPEP1, CLIC2, OAS3, EIF4A3, BEGAIN, SYDE2, DISP3, UBAC2, TMX3, KIF13B, ANKRD45, UBA7, TRIM36, TNFAIP3, MAN1A1, PRSS27, C17orf67, FOXN3, UNC5C, PLEKHA5, BEX4, HPCAL1, ADAMTSL1, RAB27B, NOG, PTCH2, LY6K, SH2D3C, FOXF1, RIN3, PSD, DNAAF11, NBL1, RBPMS2, ADM2, NR2F1, SLC16A3, THBS1, RNF175, GRB2, FOXF2, METRNL, TCF7L1, IGFBP7, IFITM1, PLA2R1, GALK1, CARD16, ATCAY, CDH3, QTGAL, CNDP2, SERPINB7, NPTX2, RAP1GAP2, CDH11, IL11, IMPA2, GBX2, COL6A3, FBXO27, CALHM5, COL12A1, PLPPR4, KCNC3, PDCD1LG2, PAM, ARC, OLFML2B, DHX58, LIG1, LRRCC1, BCHE, PRKAR2B, RNFT1, B3GALT4, PLPP3, ETV7, SLC66A2, RDH10, HOXB9, WNT10B, GRPR, GLUL, CDH9, L3MBTL3, MIF4GD, TNFRSF21, AMOTL1, DENND2A, ECHDC3, C1QL4, SLC43A1, KCNJ12, PRDM8, SIRPA, ANK1, PDE4A, PKP2, ANKRD18B, NCAM2, OAS1, SOX9, MX1, SKIDA1, PLAAT4, GALNTL6, RNF182, SPMIP4, FNDC11, IL1R1, NAP1L3, TNFRSF1B, GPR162, PPP1R14A, DDX60, SNAP25, KLHL4, NMI, C11orf96, SLC25A10, MET, HOXD4, ENOX1, UBE2O, FBXO32, MRAP2, ZNF239, NR5A2, KANK1, KITLG, RSAD2, OGDHL, JAG2, SLC25A19, ADGRL3, MANSC1, MDK, PERP, SPEG, CCDC74A, WNT7B, CYP27B1, PITPNC1, TENT5A, NPAS2, PLAT, TACR1, HOXD3, ANKH, AFAP1L2, NXPH3, SAMD9L, KCNJ4, CDH18, ARHGDIG, VXN, S1PR1, LGALS2, ABI3BP, NT5E, ADM, SMARCD2, ERCC6, RAI14, QRICH2, OLFM3, PLPPR3, PRUNE2, VAV3, CASP4, SMIM10, PARP9, LAMC3, CXXC5, WDR45B, VSTM4, LIMS2, SLITRK6, CBFA2T3, KYAT1, ZDBF2, PIEZO2, CCDC80, PRPH, PRICKLE1, CSF1, SMO, MSLN, RBPMS, FN3K, DNAJC12, TRPV4, MCAM, TRIM47, ARL16, TMEM144, TSPAN13, RHOBTB3, PLCB4, IFIT5, OASL, CBX2, PRPSAP1, HOXB8, KCNMB4, FAAP100, DLX3, STING1, SLC43A2, PHF21B, MEX3B, MGAT3, TMEM47, EPHA7, LMO7, ATF3, EFEMP1, WAS, TINCR, GPR39, COL11A1, GPS1, MCRIP1, KCTD2, ATP2B1, FAM241A, ZNF467, COL21A1, LYPD1, GLI1, JHY, FGFR3, TSHZ1, KRT80, SLC39A8, CCL5, CDH4, TMT1A, ARHGEF37, NPAS1, CACNA1A, CCNJL, PACSIN3, AFF3, IGFBPL1, ABLIM1, SLC43A3, NCK2, TNFRSF14, APOL3, FRMD4A, NDN, MECOM, COL13A1, PDE9A, ALCAM, PSMC5, ICAM5, PLSCR4, EPAS1, GBP3, TMEM191C, SLC45A1, TUBB2B, DNAJC6, EXOC7, B3GNT5, LRATD1, SSC5D, ABLIM3, ASB9, YBX2, SLC25A21, MSI2, NMNAT2, SEC14L1, RPS6KA6, HOXA13, SH3D19, TSEN54, FAM107B, ID4, C1R, NPTX1, DGKE, ADAMTS12, MAP3K5, FTCDNL1, NUPR1, IRS2, COL1A2, HRCT1, SAMD11, NTN4, CCDC74B, KCNK6, VAT1L, KRT86, EGF, ELAVL2, ABCA5, LAMB3, KLF4, ANGPTL4, CPLX1, C2CD2, TSPAN1, NME5, COL16A1, ZFR2, GNAO1, L1CAM, CNRIP1, SH2D5, LRRC15, SIMC1, ZNF32, TGFBR3, MLPH, CXCL8, RTN4R, CMPK2, TTC39B, SERPINI1, TIMM21, PTGR3, FGF1, CYBC1, GBP1, DRC12, PTPRN, DUSP9, ADAMTS7, SIRT7, IFI44L, SALL1, CCM2L, CDK6, ZNF396, HLA-B, DHRS3, LRRN3, VDR, NREP, MDGA1, TBCD, ANKRD44, HAP1, PODXL, SYNE2, CD274, HMGN5, AK9, CHST11, KCNQ2, CDH12, CREB3L3, IL15, KAZN, ERRFI1, PTGER1, RASL10A, PLAU, CCDC9B, CALCRL, RSPH9, NARF, EFR3B, LOXL4, IFI6, ST6GALNAC2, RNF152, PPFIA3, KRT7, CTNNA2, RGS4, MMP25, KCNIP1, SOCS3, RIGI, OSBPL3, CBS, ETV1, EFNA5, OLR1, LRP4, GPR137C, OSR2, TP73, CPQ, APOE, DPF3, FLRT3, ELAPOR1, ZNF649, H2AC6, AGAP2, CFAP206, ZNF429, HERC6, ADAM12, SSUH2, TFAP2E, JMJD6, LIMD2, CITED4, CLDN1, DPT, CFD, CPA4, MMP15, DNAJC22, SLITRK5, CILP2, MAP3K3, GPC6, KIF17, PYROXD2, CDC42EP4, HTRA1, CPS1, FGF18, RPRML, COL4A5, SFRP2, CYP4F22, ELMOD1, TTC39C, FBLN2, GCHFR, ARMH4, GCNT1, RHBDF2, PRRT2, CANT1, BNC2, SLC38A12, OLFML2A, ADGRA2, CHRM3, SEMA7A, MXRA5, SMURF2, ABCG2, ZNF618, CCDC184, FSTL5, CD24, COL5A3, SNCB, SEZ6L, PRKD3, EPS8, ELFN1, PROSER2, ENTPD8, MN1, GDA, MYO10, TUBD1, NOL4L, IFI16, GALNT1, CYGB, NALCN, ADAMTS15, ANKRD34A, NDRG1, DIRAS3, RAB38, NANOS1, HMSD, PHACTR2, MIMS1

Column: pone.0130561.s005.xls-Microarray_AND_RNA-seq-Gene_Symbol
Genes (361): ELAVL2, TTC39C, NCAM2, SLC44A1, CDH11, RAB27B, SAMD3, EXOC7, STING1, H2AC6, CHST15, EPB41L4B, TSPAN1, IL20RB, POPDC3, ZNF618, GLUL, LAMC2, CXXC5, CLDN1, ABRACL, CYB561, DNAJC12, SLC38A12, CDH18, GJA3, FSTL5, GDA, OTULINL, MSX2, CASKIN2, INSL3, PODXL, HOXD8, TMTC1, WNT5A, NR2F1, NFIX, MXRA5, KIAA1217, SPTLC3, TMCC3, DHRS3, CPA4, TMT1A, CDH13, PAMR1, HLA-B, EGF, THBS1, RPS6KA6, PROSER2, NACAD, SAMD9, BAIAP2, ZNF469, PPP2R2C, DPT, KITLG, RAB38, NEBL, PHLDB2, CA11, SLC20A1, BCHE, NUPR1, GRB2, COL6A3, SLITRK6, NPAS1, WNT5B, EPSTI1, GNG4, EPAS1, IRS2, SEPTIN4, ANKRD45, ICAM5, AK4, MDFIC, FBXO32, IL1R1, ANK2, GPR162, IFI27, TNFRSF21, NT5E, KRT80, ROBO1, CTHRC1, CDO1, DSE, SLC66A2, TM4SF1, CD24, SEC14L1, IRX5, SERPINE2, EREG, TRABD2A, CD274, ADRB2, ZNRF3, SLC43A2, RGS9, CYBRD1, C2CD2, SFRP1, FBXO2, SERTAD4, PLCB4, MAP2K6, TRIM37, TUBD1, SGK1, ANKRD18B, ADAM12, TFAP2C, CCDC74B, ACTA2, RNF175, COBLL1, GNG2, KANK1, PCDH9, PDCD1LG2, ZDHHC2, SDC2, DRC12, B3GALT4, DPF3, OAS3, ELMOD1, NDRG1, MYO10, CREB3L3, KCNMB4, NID1, MEIOB, NDP, IGFBP3, CDH12, NR4A2, PM20D2, NPTX1, MAP3K5, SRRM3, PTX3, OLFML2A, AIF1L, PRICKLE1, LAMA4, NANOS1, FGFR3, PLSCR4, NTN4, CYP27B1, PLPPR4, IGFBPL1, TBCD, WASF3, AGAP2, ARAP2, UNC13D, LRRCC1, EFNA5, DUSP16, ZBTB10, COL4A6, RDH10, CHST11, CPVL, CCDC9B, KREMEN2, SH3RF3, RGS4, HOXD9, RASGRP2, STXBP4, ATP9A, MEGF8, LY6K, PHACTR2, GCHFR, CAVIN2, OAS1, MN1, MAP3K3, BNC1, ST6GALNAC2, CCM2L, LYL1, AFAP1L1, SPRY2, CDH9, JAM2, ERRFI1, EFHD1, FOXF1, ABCA5, IL7R, TMX3, MECOM, COL1A2, FOXF2, ATCAY, PIANP, PRRT2, DPYD, ANKRD34A, MLPH, CCL2, NARF, SAMD11, PPP2R2B, AR, LRRN3, CFAP206, MBP, ADGRL3, SLC39A8, DSEL, TSPAN13, RETREG1, ZNF467, COL11A1, CSGALNACT1, PITPNC1, NAB1, CCDC80, RIBC1, HPCAL1, PTPRG, SLC16A3, NNMT, TSHZ1, GBP1, SERPINI1, SYNE2, ALCAM, TAFA2, AXIN2, AP1M2, COL13A1, RSAD2, SQOR, JAZF1, MXRA7, TGFBR3, CUEDC1, MANSC1, HOXB9, SKIDA1, CDH4, TMEM144, MAP1A, RAB26, RBPMS, CRLF1, PTGR3, PLAAT4, COX6B2, BNC2, OASL, LRP4, ZNF32, EFNB2, TIMP3, COL12A1, EXTL1, IGFBP7, ETV1, SH2D5, PRPH, VAV3, PKP2, DHX58, MAN1A1, RPRML, HTRA1, PLPP3, IL15, KLHL4, FNDC11, ENOX1, ECHDC3, IFIT1, GBP3, UBE2O, TNC, MDK, TRIM36, IFI44L, AFAP1L2, BCAR3, APOE, ZNF239, FAM241A, FAM81A, CNRIP1, CBFA2T3, PCDH18, NTF4, IFI16, FAM107B, NOL4L, FAM171B, RNF152, IL6, LIMD2, KRT86, KCNIP1, MGLL, FLRT3, LYPD1, RAB42, CDC42EP4, UNC5C, ZNF185, DPP4, SFRP2, CTNNA2, CDK6, CYBC1, POSTN, EPHA7, CABLES1, COL1A1, CEP112, MGAT3, CALHM5, PDE4A, RTN4R, SHOX2, SYNPO2, RNFT1, PNMA2, SAMD14, FN1, LRATD1, NFIB, ARHGEF26, GLI1, GPR39, OSR2, VAT1L, ADAMTS12, NEFL, MAGI2, RAI14, FAM20C, RNF182, FGF1, MMP15, LEF1, PRKD1, ADAMTSL1, ABLIM1, TINCR, B3GNT5, GBX2
